Paper: PMC9873981 (part 2 of 20)
Gene lists read by software from the paper's tables and supplementary files (Rummagene). Names were converted to human gene symbols, whatever the organism studied; row order is not kept.

Column: mmc6.xlsx-BrM61-gene
Genes (1095): AAAS, ABCC6, ABHD8, ABRAXAS2, ACER1, ACTL9, ACTR10, ADAM32, ADAMTS10, ADAMTSL4, ADAP2, ADGRB1, ADGRE5, ADGRL1, ADI1, AGBL2, AHNAK, AKAP17A, AKIRIN2, AKR1A1, ALDH16A1, ALDH7A1, ALKBH4, ALKBH7, ALLC, AMD1, AMELY, AMHR2, AMN1, AMT, ANAPC16, ANAPC5, ANAPC7, ANKLE1, ANKRD12, ANKRD24, ANO8, ANP32E, ANTXRL, ANXA2R, ANXA8L1, AP1M1, AP1M2, AP4S1, AP5S1, APH1A, APOD, APOO, ARF4, ARF6, ARFGAP1, ARHGAP27, ARHGEF16, ARID4B, ARL17A, ARL17B, ARMC12, ARMC7, ARNT, ARPC3, ASB2, ASCC1, ASF1B, ASH1L, ASH2L, ASMT, ASMTL, ATAD1, ATAD5, ATG4D, ATL3, ATP2A2, ATP5IF1, ATP6V0E1, ATP6V1G2, B3GAT1, B3GAT3, B3GNT3, B3GNT4, BABAM1, BAG4, BAZ1A, BAZ2B, BBIP1, BEND5, BEST1, BICRAL, BIRC7, BPY2, BPY2B, BPY2C, BRD2, BRK1, BST2, BTG1, BTNL2, BZW1, C10orf62, C19orf67, C1orf54, C1orf94, C2, C2orf42, C3orf62, C4A, C4B, C4B_2, C6orf15, C8B, C8orf33, CA14, CAMKK2, CAMLG, CARF, CASC3, CAVIN1, CCAR1, CCDC117, CCDC124, CCDC144A, CCDC163, CCDC17, CCHCR1, CCL24, CCL26, CCNG2, CCT4, CD2BP2, CD320, CD55, CD69, CD99, CDC123, CDC16, CDC25B, CDC37, CDC42EP2, CDC42SE2, CDK2AP1, CDK3, CDKL3, CDKN2D, CDSN, CDY1, CDY1B, CDY2A, CDY2B, CELF4, CENPB, CENPL, CEP19, CEP68, CEP72, CEP95, CERS4, CFAP36, CFB, CFH, CFHR1, CFHR3, CFL2, CGAS, CHAMP1, CHMP2A, CHP1, CHPT1, CIB1, CIB3, CLEC4C, CLIP1, CLK1, CLPP, CLTC, CNTNAP3B, COL20A1, COL22A1, COL9A2, COLEC11, COMMD3, COQ10B, COX20, CPNE1, CRB3, CREB3L3, CREB3L4, CREBBP, CRHR1, CRK, CRLF2, CRLF3, CRTC2, CRTC3, CSF2RA, CSNK1G1, CSNK2A3, CSRNP2, CST1, CST2, CST4, CST5, CSTF3, CTSK, CTSS, CXorf58, CYP21A2, CYP2E1, DAPK3, DARS2, DAZ1, DAZ2, DAZ3, DAZ4, DCAF15, DCTPP1, DDA1, DDHD2, DDIT4, DDX39A, DDX39B, DDX3X, DDX3Y, DDX43, DDX5, DEFA1, DEFA1B, DEFA3, DEFA4, DEFA6, DEFB1, DEFB103A, DEFB103B, DEFB104A, DEFB104B, DEFB105A, DEFB105B, DEFB106A, DEFB106B, DEFB107A, DEFB107B, DEFB131A, DEFB4A, DEGS1, DEMA1, DENND1C, DENND4B, DENND6A, DHH, DHRSX, DHTKD1, DIABLO, DLGAP5, DMXL1, DNAAF2, DNAH12, DNAJC12, DNAJC28, DNAJC8, DNAL1, DPF2, DPPA5, DPY30, DSN1, DXO, DYNC2I2, EAPP, EBI3, ECM1, EEF1A1, EEF1G, EEF2, EFCAB13, EHMT2, EIF1AY, EIF2A, EIF2S3, EIF4H, ELF1, ELF2, ELOA, EML3, ENSA, ENTREP2, ERBIN, ERCC2, ERO1A, ESPL1, ETFBKMT, EVI2A, EVI2B, EVPL, EVPLL, EXD1, EXOC7, EYA3, FAM135B, FAM161A, FAM177A1, FAM181A, FAM216A, FAM32A, FAM90A10, FAM90A26, FANCD2, FANCD2OS, FASTKD1, FBXL20, FBXO28, FBXO45, FCAR, FCGR2A, FCGR3A, FDPS, FKBP5, FLT3LG, FOS, FOSB, FOXJ1, FRG2B, FRMD8, FTH1, GABPB1, GALE, GALR2, GATAD2B, GDF10, GDF2, GDPGP1, GFY, GGA3, GGPS1, GGTLC2, GGTLC3, GINM1, GJA9, GJB1, GMEB1, GOLGA6L1, GOLGA6L22, GOLGA6L4, GOLGA6L9, GOLGA8F, GOLGA8G, GOLPH3L, GP2, GPN3, GPR160, GPR174, GPRIN2, GPX1, GRAP, GRAPL, GRIPAP1, GRSF1, GSPT1, GTF2F1, GTF2I, GTF2IRD2B, GTPBP3, GTPBP6, GYPA, GYPB, GYPE, H1-3, H2AC7, H2AC8, H2BC5, H2BC6, H2BC7, H2BC8, H2BC9, H3-3A, H3-5, H3-7, H3C4, H3C6, H3C7, H4C4, H4C5, H4C6, H4C7, HBA1, HBA2, HBM, HBQ1, HBZ, HECTD1, HES5, HIGD1C, HILPDA, HIP1, HLA-B, HLA-DMA, HLA-DMB, HLA-DOA, HLA-DOB, HLA-DQB2, HLA-DRA, HLA-E, HMGB4, HMGCL, HNRNPU, HOGA1, HORMAD1, HSCB, HSFY1, HSFY2, HSH2D, HSPA6, HSPD1, HSPE1, HSPE1-MOB4, HVCN1, HYCC2, ICA1L, IFI30, IFNGR2, IGLL5, IGSF21, IHO1, IL27RA, IL31, IL3RA, IL9R, INO80, INSL3, IPO7, IQCB1, IQCN, IQGAP1, ITGAL, ITGB1BP2, ITM2B, JAK3, JMJD1C, JPT1, JTB, JUND, KANK3, KANSL1, KATNA1, KBTBD11, KCND1, KCNN1, KCTD20, KCTD7, KDM2B, KDM5D, KEAP1, KHDC3L, KHSRP, KIR2DL4, KIR2DS1, KIR2DS2, KIR2DS3, KIR2DS4, KIR2DS5, KIR3DL1, KIR3DL2, KIR3DS1, KLB, KLC3, KLF2, KLF6, KLHDC1, KLHL15, KLHL20, KLHL27, KLHL41, KLLN, KLRB1, KMT5A, KNL1, KNTC1, KPNA2, KPNA6, KRI1, KRT81, KRT83, KRT86, LARP4, LEFTY2, LETMD1, LGALS3, LGALS9C, LIAS, LIN54, LINC02210-CRHR1, LITAF, LMBR1L, LMCD1, LMNB2, LOC102725023, LOC110384692, LOC112268354, LOC112268355, LRRC37A, LRRC37A2, LRRC39, LRRC43, LRWD1, LSM1, LSM4, LYPLA2, MAP2K2, MAP3K12, MAPK1IP1L, MAPT, MARCHF7, MAVS, MBD3L1, MBNL1, MCCD1, MCL1, MED18, MEGF6, MEMO1, MEPCE, METTL2B, MGARP, MGAT2, MICA, MICB, MICU1, MIDEAS, MIF4GD, MILR1, MISP3, MMACHC, MMEL1, MMS19, MOB2, MOB4, MORN3, MORN4, MPV17L2, MRPL34, MRPS7, MTA2, MTCL2, MTF2, MTIF2, MTO1, MTRFR, MUC16, MUC20, MVB12A, MYCBP, MYG1, MYL11, MYOM2, MZF1, N4BP2, NAA15, NAA50, NANOG, NANOGNB, NASP, NBPF26, NDC80, NDUFA1, NDUFA7, NDUFB3, NDUFC1, NDUFV2, NEK9, NEMF, NEU1, NFS1, NGRN, NIF3L1, NKAIN4, NLGN4Y, NMB, NOCT, NOMO1, NONO, NOP58, NOTCH2NLR, NPEPPS, NPFF, NPIPB13, NRBF2, NRROS, NSMCE3, NT5C, NTRK3, NUDT5, NUP85, NYAP1, OIP5, OMG, OOEP, OR11H1, OR11H12, OR11H2, OR14C36, OR2M7, OR2T1, OR2T12, OR2T33, OR2T4, OR2T6, OR2T7, OR2Z1, OR4C11, OR4C15, OR4C16, OR4F15, OR4F16, OR4F29, OR4F3, OR4F6, OR4K1, OR4K15, OR4K2, OR4K3, OR4K5, OR4M1, OR4N2, OR4Q2, OR4Q3, ORAI1, ORAI2, ORC2, OTUD5, P2RX4, P2RY8, PAK2, PAN3, PANK4, PCBP1, PCBP2, PCDH11Y, PCLAF, PDE12, PDE4A, PDE4C, PDS5A, PDXDC1, PFDN5, PHACTR4, PHAX, PHC3, PI4K2A, PIAS4, PIGX, PIH1D1, PIK3R2, PILRA, PILRB, PIM2, PITHD1, PJA1, PKLR, PKN3, PLAAT2, PLAAT3, PLCH2, PLCXD1, PLEKHA4, PLIN2, PLPP5, PLVAP, PNMA1, POLA2, POLE2, POLG2, POLR1G, POLR2J, POLR2J3, POTEB3, POTEG, POTEH, POTEM, POU5F1, POU5F1B, PPIA, PPIL3, PPIL4, PPM1N, PPP1R13L, PPP1R15A, PPP1R2, PPP1R35, PPP2CA, PPP2R3B, PPP2R3C, PPP4R3B, PPP6C, PPT1, PPTC7, PQBP1, PRAME, PRDX1, PRH1, PRH1-TAS2R14, PRH2, PRIMA1, PRKACA, PRKCI, PRMT2, PRORP, PRPH2, PRR11, PRR13, PRR23D1, PRR23D2, PRXL2B, PRY, PRY2, PSMA3, PSMB8, PSMB9, PSORS1C1, PSORS1C2, PSPN, PTAFR, PTBP3, PTEN, PTGR2, PTH2, PTP4A2, PTPN12, PTRH2, PUS10, PUS7, QPRT, RAB3A, RAB3D, RAB42, RAB8A, RAD9B, RAP1B, RAPGEFL1, RASA4, RASA4B, RB1, RBM12, RBM34, RBM39, RBM47, RBMY1A1, RBMY1B, RBMY1D, RBMY1E, RBMY1F, RBMY1J, RBP3, RBX1, RCC1, RCC1L, REL, RFX1, RHBDL2, RHD, RHEBL1, RHOA, RHOD, RILPL2, RIMBP3, RLF, RLN3, RNASEH1, RNF113A, RNF157, RNF168, ROM1, ROMO1, RPIA, RPL11, RPL13A, RPL18A, RPL26L1, RPL36AL, RPL39, RPL9, RPS11, RPS27A, RPS28, RPS4Y1, RPS4Y2, RPS7, RSL1D1, RSRC2, RSRP1, RTN2, RUFY3, RUSC1, S100B, S1PR5, SACK1G, SAMD1, SAMHD1, SANBR, SAR1B, SASS6, SBDS, SBNO1, SCAI, SDE2, SEC11A, SEC24A, SEC61A2, SEMA4B, SEPHS2, SEPTIN1, SEPTIN6, SERP1, SERPINC1, SESN2, SET, SETD3, SF3B1, SFPQ, SGPP1, SHMT1, SHOX, SIRT1, SIRT6, SKA2, SKIC2, SLC11A2, SLC16A5, SLC17A7, SLC25A19, SLC25A23, SLC25A41, SLC25A45, SLC25A6, SLC27A5, SLC2A9, SLC30A6, SLC35A2, SLC35A3, SLC39A1, SLC44A2, SLC44A4, SLC5A10, SLC5A5, SLC61A1, SLC6A2, SLC71A1, SLTM, SMCHD1, SMCO1, SMCR8, SMG8, SMIM14, SMO, SNN, SNRNP35, SNX6, SOAT1, SOCS4, SOWAHD, SP1, SP7, SPACDR, SPAG11A, SPAG11B, SPAST, SPATA31A1, SPATA31A6, SPC24, SPEF1, SPMIP10, SPN, SPPL2C, SPRY3, SPRYD7, SRP54, SRP68, SRY, SSUH2, STAR, STAT3, STAT5A, STH, STK17B, STK38, SUMO1, SUMO2, SYCE1, SYCP3, SYF2, TAF1, TAF12, TAFA5, TAP1, TAP2, TARBP2, TARS2, TAS2R14, TAS2R19, TAS2R20, TAS2R31, TAS2R43, TAS2R46, TAS2R50, TBC1D10B, TBCC, TBL1Y, TCF19, TCP11L1, TCTA, TCTN1, TEFM, TEN1, TEX28, TFCP2, TFE3, TGIF1, TGIF2LY, TIA1, TIGD3, TIGD4, TIMM13, TIMM17B, TKTL1, TLDC2, TM4SF19, TMCO2, TMED10, TMED5, TMEM160, TMEM191B, TMEM201, TMEM202, TMEM205, TMEM221, TMEM248, TMEM38A, TMEM41B, TMEM50B, TMEM69, TMPO, TMPRSS9, TMSB4Y, TNFRSF14, TNFSF9, TNXB, TOMM20, TP53TG3D, TPM4, TPO, TPPP, TRAP1, TRIM28, TRIP4, TRMT13, TRNAU1AP, TSBP1, TSC22D4, TSLIG1, TSNARE1, TSPAN16, TSPAN33, TSPY1, TSPY10, TSPY2, TSPY3, TSPY4, TSPY8, TTC27, TTC34, TTLL13, TUBA1A, TUBA1B, TUBA1C, TUBB4A, TUBB8B, TUBGCP5, TULP2, TUT1, TXNDC11, TYK2, UBAP2, UBE2B, UBE2K, UBE2M, UBR2, UBTD1, UBXN7, UCHL5, UGDH, UMOD, UPF2, UPF3A, UPF3B, UPK3BL2, UQCRHL, USHBP1, USP17L10, USP17L11, USP17L12, USP17L13, USP17L15, USP17L17, USP17L18, USP17L19, USP17L20, USP17L21, USP17L22, USP17L24, USP17L25, USP17L26, USP17L27, USP17L28, USP17L29, USP17L30, USP17L5, USP17L7, USP18, USP20, USP34, USP4, USP50, USP8, USP9X, USP9Y, UTY, VAMP7, VASP, VCPKMT, VCY, VCY1B, VHL, VMP1, VPS29, VPS33A, WDHD1, WDR12, WDR53, WDR73, WDR89, WHR1, XBP1, XG, XIAP, XKR8, XPNPEP3, XPO1, XTBD1, YJU2, YWHAE, ZACN, ZBED1, ZBTB12, ZBTB37, ZBTB45, ZBTB7A, ZBTB8A, ZBTB8B, ZC3H4, ZC3H7A, ZCCHC8, ZDHHC11, ZDHHC11B, ZDHHC12, ZFP14, ZFP82, ZFY, ZMIZ2, ZMPSTE24, ZMYM1, ZMYM3, ZMYND8, ZNF132, ZNF143, ZNF148, ZNF20, ZNF217, ZNF280A, ZNF280B, ZNF324, ZNF324B, ZNF410, ZNF446, ZNF48, ZNF558, ZNF564, ZNF584, ZNF624, ZNF625, ZNF688, ZNF705B, ZNF705D, ZNF709, ZNF747, ZNF764, ZNF768, ZNF771, ZNF774, ZNF785, ZNF844

Column: mmc6.xlsx-BrM62-gene
Genes (1076): AAAS, ABCF1, ABHD17A, ABHD3, ABHD8, ACADS, ACOT1, ACOT2, ACOT4, ACOT9, ACTL9, ACYP1, ADAMTSL4, ADAT3, ADGRB1, ADGRE5, ADI1, ADK, ADRA2C, AGAP9, AGBL2, AGO1, AGO4, AIMP2, AKAP17A, AKIRIN1, AKIRIN2, AKR1A1, ALKBH4, ALLC, ALOX12B, ALOX15B, ALOXE3, AMD1, AMELY, AMHR2, AMN1, AMT, AMY2A, AMY2B, ANAPC16, ANAPC7, ANGPTL4, ANKFY1, ANKK1, ANKLE1, ANKRD13A, ANKRD24, ANKRD61, ANKRD9, ANO8, ANP32E, ANXA2R, ANXA8L1, AP1M1, AP2S1, APH1A, APOLD1, APOO, ARF4, ARF6, ARHGAP11B, ARHGAP35, ARHGEF16, ARID4B, ARMC7, ARPC3, ARRB2, ASB2, ASCC1, ASH1L, ASL, ASMT, ASMTL, ASTN1, ATAD1, ATAD5, ATAT1, ATG4D, ATP2A2, ATP5F1B, ATP5IF1, ATP6V1G2, B3GNT4, BABAM1, BAGE, BAGE3, BAGE4, BAZ1A, BAZ2A, BCAT2, BLVRB, BMPR2, BORCS6, BPY2, BPY2B, BPY2C, BRINP2, BSCL2, BTBD2, BTG1, BZW1, C10orf62, C11orf98, C12orf76, C19orf53, C1orf54, C2orf42, C3orf62, C6orf136, C8B, CA14, CAMLG, CASC3, CCAR1, CCDC117, CCDC163, CCDC17, CCDC88A, CCZ1, CD2BP2, CD320, CD55, CD68, CD69, CD99, CDC123, CDC37, CDC42EP2, CDC42SE2, CDK19, CDK2AP1, CDKN1B, CDY1, CDY1B, CDY2A, CDY2B, CEBPZOS, CELF4, CENPM, CEP19, CERS2, CERS4, CFL2, CGAS, CHAMP1, CHGA, CHRNA9, CIB3, CLEC4C, CLHC1, CLIP1, CLK1, CLTC, CNNM2, COLEC11, COPS3, COPS4, COX6A1, COX6B1, COX7B, CPNE1, CRB3, CREB3L3, CREB3L4, CREBBP, CRHR1, CRLF2, CRLF3, CRTC2, CRYBB2, CSE1L, CSF2RA, CSKMT, CSNK1G2, CTDSPL2, CTXND2, CXCL16, CXorf58, CYB5B, CYP2E1, CYTIP, DAPK3, DAZ1, DAZ2, DAZ3, DAZ4, DCAF12, DCAF5, DDA1, DDHD2, DDIT4, DDR1, DDX21, DDX27, DDX28, DDX39A, DDX39B, DDX3X, DDX3Y, DDX43, DDX46, DDX50, DDX59, DEFA1, DEFA1B, DEFA3, DEFA4, DEFA6, DEFB103A, DEFB103B, DEFB104A, DEFB104B, DEFB105A, DEFB105B, DEFB106A, DEFB106B, DEFB107A, DEFB107B, DEFB109B, DEFB130A, DEFB130B, DEFB4A, DEFB4B, DENND1C, DENND4B, DENND5A, DHH, DHRSX, DHTKD1, DHX16, DHX40, DIABLO, DMXL1, DNA2, DNAAF10, DNAAF2, DNAJC25, DNAJC25-GNG10, DNAJC28, DNAJC8, DNAL1, DONSON, DPEP2NB, DPF2, DPP9, DPPA5, DPY30, DRD2, DTX2, DUS2, DUX4, DYNC2I2, DYNLT2, DYNLT2B, EAPP, EBI3, ECM1, EEF1A1, EEF2, EIF1AY, EIF2AK1, EIF2B2, EIF2S3, EIF3J, EIF4A1, EIF4H, ELF2, ENSA, ERMARD, ERO1A, ERP29, ESPL1, ETV2, EVI2A, EVI2B, EYA3, FAM117B, FAM135B, FAM181A, FAM216A, FAM25C, FAM25G, FAM32A, FAM76B, FAM86B1, FAM86B2, FAM90A10, FAM90A26, FAM90A7, FANCD2, FANCD2OS, FAS, FBXO45, FCGR2A, FCGR2B, FCGR2C, FCGR3A, FCGR3B, FDPS, FEM1A, FGF21, FKRP, FLCN, FOS, FRG2, FRG2B, FRMD8, FUT1, GABBR1, GABPB1, GART, GATAD2B, GDF10, GDF2, GFRA3, GGA3, GGTLC2, GINM1, GJA9, GJB1, GLDC, GMEB1, GNG10, GNG3, GNL1, GNPNAT1, GOLGA6L1, GOLGA6L6, GOLGA8Q, GOLM2, GOLPH3L, GPBP1L1, GPN3, GPR160, GPR174, GPR19, GPR20, GPRIN2, GPX1, GRIPAP1, GSPT1, GTF2H4, GTF2I, GTF2IRD1, GTF2IRD2, GTF2IRD2B, GTF3C6, GTPBP3, GTPBP6, GUCY2D, H2AC25, H2AZ2, H2BC26, H3-3A, H3-5, HEATR4, HES5, HES7, HIGD1C, HILPDA, HINT1, HLA-E, HLA-F, HLA-G, HMGB4, HNRNPH1, HNRNPH3, HNRNPM, HNRNPUL2, HOGA1, HPD, HSCB, HSFY1, HSFY2, HSH2D, HSPA6, HVCN1, HYCC2, IFNGR2, IGLL5, IGSF9B, IHO1, IL31, IL3RA, IL9R, INO80, INSL5, INTS5, IPO7, ITGB1BP2, ITM2B, IZUMO1, JMJD1C, JPT1, JTB, KANK3, KATNA1, KCND1, KCNRG, KCTD20, KCTD7, KDM2B, KDM5D, KEAP1, KHDC3L, KIF3C, KIFBP, KLB, KLF2, KLHDC1, KLHDC2, KLHL15, KLHL27, KLHL36, KLLN, KLRF1, KMT2B, KMT5A, KNTC1, KRI1, KRTAP1-1, KRTAP2-1, KRTAP2-2, KRTAP2-3, KRTAP2-4, KRTAP4-11, KRTAP4-12, KRTAP4-7, KRTAP4-8, KRTAP4-9, L2HGDH, LAT2, LBHD1, LCE2C, LCE2D, LCE3A, LCE3B, LCE3C, LEFTY2, LILRA6, LILRB2, LILRB3, LILRB5, LIN54, LINC02210-CRHR1, LINGO3, LITAF, LMBR1L, LOC100996750, LOC102723655, LOC102724197, LRRC37A, LRRC37A2, LRRC43, LRRN4CL, LRWD1, LSM7, LYRM7, LYSMD1, LZIC, MAGT1, MAMSTR, MAP2K2, MAP3K12, MAPT, MARCHF2, MASTL, MBD3L1, MBD3L3, MCCD1, MCL1, MED11, MED18, MEGF6, MEPCE, METTL2B, METTL4, MGARP, MGAT2, MICB, MIDEAS, MIF4GD, MINDY2, MKNK2, MLEC, MLH3, MLXIP, MMACHC, MMEL1, MOG, MORN3, MORN4, MPDU1, MRI1, MROH5, MRPL34, MRPS18B, MRPS7, MSI1, MTCH2, MTIF2, MTO1, MTRFR, MUC2, MUCL3, MXD1, MYCBP, MYG1, MYL11, MYOM2, MYT1, N4BP2, NAA15, NAA25, NACA, NANOG, NANOGNB, NASP, NCF1, NDC80, NDUFA1, NDUFA7, NDUFB3, NDUFC1, NDUFS5, NEK9, NEMF, NFAT5, NFKBIL1, NFS1, NIF3L1, NLGN4Y, NLRC4, NLRP2, NLRP7, NMT1, NOMO1, NONO, NOP58, NOTCH2NLC, NPFF, NPIPA2, NPIPA3, NPY4R, NPY4R2, NRBF2, NRROS, NSF, NT5C, NT5C2, NUDT5, NUMB, NUP107, NUP210L, NUP85, NUTM2B, NUTM2E, NYAP1, OAZ1, OC90, OCM, OLFM4, OMG, OOEP, OR10C1, OR11A1, OR11H12, OR11H2, OR12D1, OR12D2, OR12D3, OR14J1, OR1F1, OR2B3, OR2H2, OR2J1, OR2J2, OR2J3, OR2Z1, OR4C11, OR4C15, OR4C16, OR4F16, OR4F29, OR4F3, OR4F5, OR4K2, OR4K3, OR4M1, OR4M2, OR4N2, OR4N4, OR4Q3, OR5V1, ORAI1, ORAI2, ORC2, ORC3, P2RY8, PAK2, PANK2, PANK4, PBLD, PCBP1, PCBP2, PCDH11Y, PCMTD2, PCYT1A, PDE12, PDE4A, PDS5A, PDXDC1, PEAK3, PER1, PEX10, PFDN5, PGBD2, PHACTR4, PHAX, PHC3, PI4K2A, PIAS4, PIGX, PKLR, PKN3, PLA2G1B, PLAC8, PLCD3, PLCH2, PLCXD1, PLD6, PLIN2, PLPP5, PMS2, PNMA1, PNO1, PNRC1, POGZ, POLA2, POLE2, POLR2J, POLR2J2, POLR2J3, POMZP3, POTEB, POTEB2, POTEB3, POTEM, POU5F1B, PPIA, PPIL3, PPIL4, PPP1CC, PPP1R10, PPP1R35, PPP1R42, PPP2R3B, PPP6C, PPTC7, PRAM1, PRAME, PRDX1, PRIMA1, PRKAR2A, PRKCI, PRKRIP1, PRMT2, PROSER2, PRPH2, PRR11, PRR13, PRR23D1, PRR23D2, PRR3, PRSS3, PRXL2B, PRY, PRY2, PSMB4, PSMC6, PSMD12, PTAFR, PTBP3, PTGES3, PTGR2, PTP4A2, PTP4A3, PTPN12, PTRH2, PURB, PUS10, PXDN, PXT1, QPRT, RAB11B, RAB13, RAB42, RAB5IF, RAB8A, RAD51C, RAD9B, RAP1B, RAP2B, RAPGEFL1, RARS2, RASA4, RASA4B, RASIP1, RBL1, RBM12, RBM34, RBM39, RBM47, RBMS2, RBMY1A1, RBMY1B, RBMY1D, RBMY1E, RBMY1F, RBMY1J, RBP3, RBP7, RCC1, RESF1, RFC2, RHBDL2, RHEBL1, RHOA, RHOF, RILPL2, RIMBP3, RIOX1, RIPOR1, RNASEH1, RNF10, RNF113A, RNF187, RNF216, RNF34, RNF4, ROMO1, RPA2, RPIA, RPL36AL, RPL39, RPN1, RPRD2, RPS27, RPS27A, RPS28, RPS4Y1, RPS4Y2, RPS7, RRM2B, RSL1D1, RSRC2, RTKN2, RUSC1, S1PR5, SAMHD1, SAR1B, SASS6, SAT1, SBNO1, SCAI, SCAMP4, SCNM1, SDE2, SEC24A, SEC61A2, SEC62, SEMA6C, SENP3, SEPTIN1, SEPTIN3, SEPTIN6, SERTAD3, SESN2, SET, SETD1B, SETD3, SETDB1, SFPQ, SFTA2, SGPP1, SHISA8, SHOC1, SHOX, SIRT4, SIRT6, SKA2, SLA2, SLC11A2, SLC16A5, SLC1A5, SLC25A16, SLC25A19, SLC25A23, SLC25A45, SLC25A6, SLC30A6, SLC35A3, SLC35E3, SLC35G3, SLC39A1, SLC51A, SLC61A1, SLC6A4, SLC71A1, SLFN11, SLFN12, SLFN5, SLTM, SMCHD1, SMG8, SMIM14, SMIM45, SMPDL3B, SNN, SNRNP35, SNRPD1, SNRPE, SNX6, SON, SOS2, SOWAHD, SOX15, SP1, SP7, SPACDR, SPAG11A, SPAG11B, SPAG4, SPAST, SPATA19, SPATA31D1, SPATA31D3, SPATA31D4, SPC24, SPDYE16, SPDYE2, SPDYE2B, SPDYE6, SPMIP10, SPN, SPPL2A, SPPL2B, SPPL2C, SPRY3, SPRYD7, SPTSSA, SRGN, SRP54, SRPK2, SRSF12, SRY, SS18, SSC4D, STARD3NL, STH, STK17B, STK38, STRN4, STYX, SULT6B1, SUMO1, SUMO2, SYCE1, SYT15, TAB2, TAF12, TAFA5, TARBP2, TARP, TARS2, TBC1D10B, TBCC, TBL1Y, TBX22, TCTA, TCTN1, TEFM, TET1, TFCP2, TFE3, TGIF1, TGIF2, TGIF2-RAB5IF, TGIF2LY, TGS1, THAP9, THEMIS2, TIA1, TICAM1, TIGD3, TIMM22, TIPE2, TLDC2, TM4SF19, TM4SF5, TMED10, TMEM107, TMEM116, TMEM120B, TMEM156, TMEM35B, TMEM41B, TMEM50B, TMEM68, TMEM69, TMLHE, TMOD4, TMPRSS11E, TMSB4Y, TNFAIP8L2-SCNM1, TNFRSF13C, TNFRSF14, TNFSF12, TNFSF12-TNFSF13, TNFSF13, TNFSF9, TOMM20, TP53TG3, TP53TG3B, TP53TG3C, TP53TG3E, TP53TG3F, TPM4, TPO, TRAFD1, TRAP1, TRIAP1, TRIM13, TRIM27, TRIM77, TRMT13, TRNAU1AP, TRPM7, TSBP1, TSC22D4, TSNARE1, TSPY1, TSPY10, TSPY2, TSPY3, TSPY4, TSPY8, TTC27, TTC34, TTC9C, TUBA1A, TUBA1B, TUBA1C, TUBB4A, TUBB8B, TUBD1, TXNDC11, TYK2, UBAP2, UBE2G1, UBE2K, UBR2, UBR5, UBTD1, UBXN1, UGT2B17, UNC119B, UNC45B, UPF2, UPF3A, UPF3B, UPK1A, UPK3B, UPK3BL1, UPK3BL2, UQCC3, UQCRHL, USP17L1, USP17L10, USP17L11, USP17L12, USP17L13, USP17L15, USP17L17, USP17L18, USP17L19, USP17L2, USP17L20, USP17L21, USP17L22, USP17L24, USP17L25, USP17L26, USP17L27, USP17L28, USP17L29, USP17L3, USP17L30, USP17L4, USP17L5, USP17L7, USP17L8, USP18, USP34, USP4, USP50, USP8, USP9X, USP9Y, UTY, VAMP2, VAMP7, VARS2, VASP, VCPKMT, VCY, VCY1B, VMO1, VMP1, VPS26A, VPS29, VPS33A, WDR53, WNT8A, XBP1, XG, XKR8, XPO1, YIPF4, YJU2, YJU2B, YWHAG, ZBED1, ZBED6, ZBTB32, ZBTB7A, ZC2HC1C, ZC3H11A, ZC3H7A, ZCCHC8, ZDHHC12, ZDHHC19, ZER1, ZFP57, ZFY, ZMIZ2, ZMYM1, ZMYM3, ZMYM6, ZMYND15, ZNF143, ZNF20, ZNF213, ZNF217, ZNF280A, ZNF280B, ZNF414, ZNF48, ZNF506, ZNF556, ZNF557, ZNF558, ZNF57, ZNF624, ZNF625, ZNF692, ZNF705B, ZNF705D, ZNF705G, ZNF737, ZNF77, ZNF774, ZNF844, ZP3, ZSWIM4

Column: mmc6.xlsx-BrM65-gene
Genes (932): ABHD3, ABHD8, ACACA, ACBD3, ACER1, ACOT1, ACOT2, ACOT9, ACTB, ACTR10, ADAM10, ADAMTSL4, ADGRE5, ADI1, AFF4, AGBL2, AGER, AGFG2, AGPAT1, AJUBA, AK6, AKAP17A, ALDH16A1, ALDH7A1, ALKBH4, ALLC, AMD1, AMELY, AMHR2, AMY1A, AMY1B, AMY1C, AMY2A, AMY2B, ANAPC16, ANAPC7, ANGPTL6, ANKK1, ANKLE1, ANKRD24, ANO8, ANP32E, ANTXRL, ANXA8L1, AP1G1, AP1M1, AP1M2, AP3M1, APH1A, APOO, ARF6, ARHGAP11B, ARHGEF35, ARMC7, ARNT, ARPC3, ASH1L, ASMT, ASMTL, ASPRV1, ATAD5, ATG4D, ATIC, ATP2A2, ATP5F1D, ATP5MC1, ATP5MG, ATP5PD, AZU1, B3GNT3, B3GNT7, BABAM1, BAG4, BAZ1A, BBC3, BCL7B, BIK, BMPR2, BPY2, BPY2B, BPY2C, BRCA1, BSCL2, BZW1, C10orf62, C11orf98, C14orf93, C19orf53, C1QTNF4, C1orf54, C2orf42, C6orf15, CA14, CALCOCO2, CAMLG, CAPZA1, CARF, CASC3, CAVIN1, CBARP, CCAR1, CCDC120, CCDC124, CCDC125, CCDC200, CCDC9, CCHCR1, CCL18, CCL3, CCL3L1, CCL3L3, CCL4, CCL4L1, CCL4L2, CCNB1, CCNYL1, CCZ1, CD99, CDC123, CDC37, CDC42SE2, CDK11A, CDK11B, CDK17, CDK2AP1, CDK3, CDK7, CDKN2D, CDSN, CDY1, CDY1B, CDY2A, CDY2B, CELF4, CENPH, CENPK, CEP19, CEP68, CEP95, CERS2, CERS5, CFAP99, CFL2, CFLAR, CGAS, CHAMP1, CHP1, CIART, CIB3, CLEC4C, CLEC7A, CLIP1, CLK1, CLPTM1L, COLEC11, COPRS, COQ10B, CRB3, CRCT1, CREB3L3, CREBBP, CREBL2, CRHR1, CRLF2, CRLF3, CRYBA1, CRYZL1, CSE1L, CSF2RA, CSKMT, CSNK1G1, CTAGE4, CTAGE8, CTDSPL2, CTSK, CTSS, CTXND2, CXorf58, CYP2E1, DAGLB, DAP3, DAZ1, DAZ2, DAZ3, DAZ4, DCTPP1, DDA1, DDHD2, DDIT4, DDX19A, DDX21, DDX39A, DDX3X, DDX3Y, DDX43, DDX46, DDX5, DDX55, DEFA1, DEFA1B, DEFA3, DEFA4, DEFA6, DEFB1, DEFB103A, DEFB103B, DEFB104A, DEFB104B, DEFB105A, DEFB105B, DEFB106A, DEFB106B, DEFB107A, DEFB107B, DEFB109B, DEFB4A, DEGS1, DENND1C, DENR, DERL3, DHRSX, DHTKD1, DMBT1, DNA2, DNAJB7, DNAJC14, DNAJC28, DNMT1, DOC2B, DONSON, DPPA5, DPY19L4, DPY30, DRD2, DUX4, DYNC2I2, EAPP, EBI3, ECM1, EEF1A1, EGFL8, EIF1AY, EIF2B1, EIF2S3, EIF3A, EIF3G, EIF4H, ELANE, ENSA, ERCC2, ERO1A, ERP29, ERRFI1, EVPL, EVPLL, FAHD1, FAM177A1, FAM180B, FAM186A, FAM220A, FAM32A, FAM8A1, FAM90A10, FAM90A26, FBXL20, FBXO24, FBXO28, FBXO45, FDPS, FDX2, FEM1A, FLT3LG, FNBP4, FNDC10, FOSB, FRG2, FRG2B, FRMD8, FSCN1, FSTL3, FZD5, GABPB1, GABPB2, GANAB, GART, GDF11, GEMIN2, GFY, GGA3, GGTLC2, GINM1, GJA9, GJB1, GLRX2, GNG3, GOLGA6L9, GOLGA8Q, GOLGA8R, GOLPH3L, GON4L, GPBP1L1, GPKOW, GPN3, GPR137C, GPR160, GPR174, GPRIN2, GPSM3, GPX1, GRAP, GRAPL, GRIK3, GRIPAP1, GSPT1, GTF2I, GTPBP3, GTPBP6, GYG2, H3-3A, H3-5, H3-7, H3Y2, HAUS4, HAUS6, HCAR1, HCAR2, HCAR3, HCFC2, HEATR4, HILPDA, HLA-E, HMG20A, HNRNPH3, HNRNPUL2, HOGA1, HOOK2, HORMAD1, HSFY1, HSFY2, HSH2D, HYCC2, ICA1L, ICAM1, ICAM3, ICAM4, ICAM5, IFNGR2, IGLL5, IL3RA, IL9R, ILF3, INAFM1, INSL3, INSM2, INTS2, INTS5, IPO7, ITGAL, JAK3, JPT1, JUNB, KANSL1, KATNA1, KBTBD4, KCND1, KCNN1, KCNRG, KCTD2, KDM5D, KEAP1, KGD4, KHDC3L, KIRREL3, KLC3, KLHDC1, KLHDC2, KLHL15, KLHL27, KLHL5, KLLN, KMT5A, KNTC1, KRI1, KRT18, KRTAP16-1, KRTAP17-1, KRTAP29-1, KRTAP9-4, KRTAP9-6, KRTAP9-8, LAT2, LATS1, LBHD1, LCE2C, LCE2D, LCE3A, LCE3B, LCE3C, LCE3D, LCE3E, LCE5A, LDB3, LEFTY2, LGALS9C, LILRA1, LILRA2, LILRB1, LILRB4, LIMA1, LIN54, LINC02210-CRHR1, LITAF, LRCH4, LRP10, LRP6, LRRC37A, LRRC37A2, LRRN4CL, LRWD1, LSM11, LYSMD1, MAN2B1, MAP2K2, MAP3K12, MAPK1IP1L, MAPT, MARCHF7, MARVELD3, MAS1L, MBD3L2, MBD3L2B, MBD3L3, MBD3L4, MBD3L5, MCAT, MCHR1, MCL1, MCMDC2, MED13, MED18, MEIOB, MEPCE, METTL2B, METTL4, MGAM, MIB2, MIDN, MIF, MILR1, MINDY2, MISO1, MISP, MIXL1, MMP14, MMP23B, MORN4, MOSPD3, MRI1, MRPL34, MRPL4, MRPL52, MRPS21, MSL1, MTCH2, MTCL2, MTF2, MTIF2, MTO1, MTRES1, MTRFR, MUC21, MUC22, MXD1, MYCBP, MYT1, NADK, NANOG, NANOGNB, NANOS1, NBEAL1, NBPF26, NBR1, NDC80, NDUFA1, NDUFB3, NDUFS3, NEMF, NFAT5, NFS1, NFYB, NIF3L1, NKRF, NLGN4Y, NOP58, NOTCH2NLR, NOTCH4, NPFF, NR1D1, NRROS, NSD3, NT5C, NTAN1, NUCLEOLIN, NUDT5, NUFIP2, NUP43, NUP85, NYAP1, OCM, OIP5, OLR1, OOEP, OR11H1, OR11H2, OR2A1, OR2A14, OR2A2, OR2A42, OR2A7, OR2B3, OR2H1, OR2J1, OR2J2, OR2J3, OR2W1, OR4C11, OR4C15, OR4C16, OR4F16, OR4F17, OR4F29, OR4F3, OR4F5, OR4K2, OR4K3, OR4M1, OR4M2, OR4N2, OR4N4, OR4Q3, ORAI2, ORC1, ORC2, ORMDL2, OTUD5, P2RY11, P2RY8, PAK2, PALM, PANK2, PARK7, PBLD, PBX2, PCBP1, PCBP2, PCDH11Y, PCLAF, PCMTD2, PCOLCE, PDE4A, PDS5A, PHACTR4, PHAX, PHC3, PHLPP2, PI4K2A, PIGX, PIH1D1, PILRA, PILRB, PKD2L2, PKLR, PKN1, PKN3, PLCXD1, PLPP5, PLPPR3, PLXNA1, PMS2, PNN, POLG2, POLR1G, POLR2J, POLR2J3, POTEG, POTEH, POTEM, POU5F1B, PPAN, PPAN-P2RY11, PPIAL4A, PPIL3, PPIL4, PPM1N, PPP1R13L, PPP1R35, PPP1R42, PPP2R3B, PPP4R3A, PPP4R3B, PPP6C, PPT2, PPWD1, PRAF2, PRAME, PRDX2, PRIMA1, PRKAR2A, PRKCI, PRMT5, PRPF3, PRPF38A, PRPF8, PRR13, PRR23D1, PRR23D2, PRSS57, PRTN3, PRY, PRY2, PSG1, PSG11, PSG3, PSG6, PSG7, PSG8, PSMA3, PSMD12, PSORS1C1, PSORS1C2, PTAFR, PTBP1, PTH2, PTP4A3, PTPMT1, PTPRC, PUS10, QPRT, RAB3D, RAB42, RAB8A, RAC1, RAPGEFL1, RASA4, RASA4B, RAVER1, RBM34, RBM39, RBM47, RBMY1A1, RBMY1B, RBMY1D, RBMY1E, RBMY1F, RBMY1J, RBX1, RCC1, REL, REM2, RHBDL2, RHOA, RHOD, RILP, RILPL2, RIOX1, RNASEH1, RNASEH2A, RNF113A, RNF126, RNF168, RNF4, RNF5, RNPC3, ROMO1, RPEL1, RPGRIP1, RPIA, RPL13A, RPL18A, RPL39, RPRD2, RPS11, RPS17, RPS27A, RPS4Y1, RPS4Y2, RPS7, RRAGA, RSL1D1, RSRC2, RTBDN, RTN2, RUSC1, S1PR2, S1PR5, SAMHD1, SAP25, SAR1B, SARNP, SAT1, SBNO1, SCAI, SCARF1, SCNM1, SDE2, SEC22B, SEC23A, SEC24A, SEC31A, SEC61A2, SEMA6C, SEPHS2, SEPTIN6, SERPINF1, SERPINF2, SESN2, SET, SETDB1, SF3B1, SFPQ, SGPP1, SHFL, SHMT1, SHOX, SIRPG, SIRT6, SLC16A5, SLC17A7, SLC25A17, SLC25A20, SLC25A23, SLC25A45, SLC25A6, SLC2A11, SLC2A14, SLC2A9, SLC30A6, SLC35A3, SLC35E2B, SLC43A2, SLC44A2, SLC5A5, SLC7A7, SLTM, SMCO1, SMCR8, SMIM14, SMYD4, SNN, SNRNP35, SNRPD1, SNX6, SOCS4, SON, SOWAHD, SP1, SPACDR, SPAG11A, SPAG11B, SPAST, SPATA31A6, SPMIP10, SPN, SPPL2A, SPPL2C, SPRY3, SPTAN1, SRP54, SRY, ST13, STAG2, STARD3NL, STH, STK11, STK17B, STK38, SUMO1, SUMO2, SYCE1, SYT11, SYT12, TAF12, TAF9, TARBP2, TARP, TARS2, TAS2R38, TBC1D3B, TBL1Y, TBL2, TCTA, TEFM, TEN1, TET1, TFE3, TGIF2LY, TGS1, THAP9, THG1L, THRA, TICAM1, TIGD3, TIPE2, TLCD2, TLDC2, TMED2, TMED5, TMEM106A, TMEM205, TMEM35B, TMEM38A, TMEM41B, TMEM50B, TMEM52B, TMEM68, TMEM69, TMLHE, TMOD4, TMPRSS11E, TMSB4Y, TNFAIP8L2-SCNM1, TNFSF9, TOMM20, TOP3A, TPM4, TRABD2B, TRAP1, TRAPPC6B, TRIM49, TRIM64B, TRIM77, TRIP4, TRNAU1AP, TRPM7, TSC22D4, TSPAN16, TSPO, TSPY1, TSPY10, TSPY2, TSPY3, TSPY4, TSPY8, TTC12, TTC9C, TTLL12, TUBA1A, TUBA1C, TUBB4A, TUBB8B, TXNDC11, TYK2, UBE2A, UBE2K, UBE2Z, UBR2, UBTD1, UBXN1, UCHL5, UGT2B17, UPF3A, UPF3B, UPK3BL2, UQCC3, USP17L10, USP17L11, USP17L12, USP17L13, USP17L15, USP17L17, USP17L18, USP17L19, USP17L20, USP17L21, USP17L22, USP17L3, USP17L8, USP4, USP50, USP8, USP9X, USP9Y, UTP6, UTY, VAMP7, VCL, VCY, VCY1B, VPS33A, WDHD1, WDR1, WDR12, WDR45, WDR53, WDR81, WDR89, WNK1, XG, XIAP, XPNPEP3, YJU2, YJU2B, ZBED1, ZBTB7A, ZCCHC8, ZCWPW1, ZDHHC12, ZFY, ZGLP1, ZMYM1, ZMYM3, ZMYM5, ZMYM6, ZNF143, ZNF217, ZNF280A, ZNF311, ZNF367, ZNF556, ZNF557, ZNF57, ZNF585A, ZNF585B, ZNF688, ZNF705B, ZNF747, ZNF764, ZNF768, ZNF77, ZNF771, ZNF785, ZSWIM4
